Paper: PMC3664012
Source: Rummagene, which extracts columns of genes from supplementary tables. Genes are given as human symbols even where the study used another organism, and not in the table's order.

Column: emss-53123.nxml--Locus
Caption: our discovery GWAS and replication data (see below) at these previously identified loci in **Table 1**  Signals of association at previously reported non-HLA loci for visceral leishmaniasisCXCR2CXCR1SLC11A1DLL1-FAM120BCCL1CCL16IL2RB
Genes (6): CXCR2, CXCR1, CCL1, SLC11A1, IL2RB, CCL16
